Paper: PMC4727597
Gene lists read by software from the paper's tables and supplementary files (Rummagene). Names were converted to human gene symbols, whatever the organism studied; row order is not kept.

Column: cs1300349.nxml--Gene_human
Genes (11): AQP1 CCN2 CDH16 COL1A1 COL3A1 COL4A1 GAPDH GGT1 TGFB1 VIM YAP1
